Paper: PMC12746921
Gene lists read by software from the paper's tables and supplementary files (Rummagene). Names were converted to human gene symbols, whatever the organism studied; row order is not kept.

Column: medi-104-e46619.nxml-Table_3-Gene_IDs; medi-104-e46619.nxml-Table_3-Gene_Names
Genes (42): ARMC8, SESN1, CACNG8, DNAH1, PTPRD, HDAC3, ZHX2, SPOCK2, ROBO2, IL1RAP, DYNC1H1, SLC30A10, TPST2, AXDND1, PDE8A, API5, GRIP1, PGCKA1, GRIN3A, TENM2, DST, KIAA0232, TMEM132D, IGF2BP2, DPP6, CNIH3, BPIFB1, SUOX, TRAPPC11, HIBCH, SLC6A20, ADAMTS8, FAT3, RBM25, PRSS27, PIP4K2A, DNAI3, GLT1D1, DRC11L, MCC, ARNT2, DOCK4
